Paper: PMC6114977
Gene lists read by software from the paper's tables and supplementary files (Rummagene). Names were converted to human gene symbols, whatever the organism studied; row order is not kept.

Column: oncotarget-09-31637.nxml--Genes
Caption: To further investigate the biological pathways regulated by FGFR**1**  FGFR1 inhibition induces modification in FOX family gene expressionFOXB1FOXD3FOXD4FOXD4L1FOXD4L3FOXF2FOXI3FOXJ1FOXK2FOXL1FOXL2FOXM1FOXN3FOXN4FOXP1FOXP2FOXR2FOXRed1
Genes (17): FOXB1, FOXD3, FOXD4, FOXD4L1, FOXD4L3, FOXF2, FOXI3, FOXJ1, FOXK2, FOXL1, FOXL2, FOXM1, FOXN3, FOXN4, FOXP1, FOXP2, FOXR2
